Paper: PMC2970770
Gene lists read by software from the paper's tables and supplementary files (Rummagene). Names were converted to human gene symbols, whatever the organism studied; row order is not kept.

Column: v1.xml-Table_3-Unnamed_1
Genes (6): EGFR, FN1, IGFBP1, LTF, TFF3, VWF
